Paper: PMC11535248
Gene lists read by software from the paper's tables and supplementary files (Rummagene). Names were converted to human gene symbols, whatever the organism studied; row order is not kept.

Column: 44320_2024_61_MOESM1_ESM.pdf-12-Unnamed_1; 44320_2024_61_MOESM1_ESM.pdf-12-Unnamed_2
Genes (8): ATM, KCND2, L1CAM, MRE11, PAK3, RECQL4, SACS, SCAPER

Column: 44320_2024_61_MOESM1_ESM.pdf-13-Unnamed_1; 44320_2024_61_MOESM1_ESM.pdf-13-Unnamed_2
Genes (12): CCDC174, DEGS1, DSTYK, KY, PAX7, PLEKHM2, RECQL4, RSRC1, SLC25A1, SYNM, TBCD, TP63

Column: 44320_2024_61_MOESM1_ESM.pdf-14-Unnamed_0; 44320_2024_61_MOESM1_ESM.pdf-14-Unnamed_1
Genes (17): AIMP2, CACNA1A, COX15, FKTN, MPV17, OPA1, PGAP2, RNF213, SBF1, SEC31A, SGCG, SLC30A9, STIL, TMEM70, UNC80, VPS53, WDFY3

Column: 44320_2024_61_MOESM1_ESM.pdf-15-Unnamed_1; 44320_2024_61_MOESM1_ESM.pdf-15-Unnamed_2
Genes (9): ADGRV1, CPAP, EOGT, HSD17B4, KY, NF1, PEX6, UBE3B, ZC4H2
